Source: Rummagene, which extracts columns of genes from supplementary tables. Genes are given as human symbols even where the study used another organism, and not in the table's order.

Genes (283): GRN, IFNG, FCN3, IL1A, SERPINE1, AHSG, APOA1, CSF3, S100B, CXCL12, CD163, MUC16, CD40, AREG, SFTPD, DBH, LRG1, B2M, SAA1, APOA2, IL12A, AFP, TNFRSF1B, IL10, ANGPT1, PLAU, CDH1, TNFRSF11B, CCL18, PPBP, NGF, GPI, LTA, ERBB2, IL1R1, CCL17, IL15, IGFBP3, CP, LEPR, SORT1, IL1R2, GDF15, F7, UMOD, TF, MPO, FASLG, SPINK1, GCG, FABP3, CD40LG, CFH, FLT1, GSTM1, VCAM1, IGFBP6, CXCL13, IL3, MIF, IL18BP, TFF3, RETN, CD5L, SOST, IL33R, PGC, FGF21, LTF, CTSB, NAMPT, PRSS8, AKR1B1, COL18A1, NAA15, PECAM1, EPO, IL7, CA9, SERPINB5, IL17A, MMP2, S100A6, CCL16, WFDC2, ENG, AXL, KDR, CCL24, PTX3, DCN, BDNF, APP, SELE, CCL1, IL6ST, CCL25, ANGPTL4, APOD, APOH, CXCL9, HBEGF, HP, AMBP, PLAUR, IFNA1, TNC, SPP1, TIMP2, IL16, IL18, VEGFD, TIMP3, ACE, POSTN, MMP10, CCL4, ERBB3, SERPINF1, RBP4, TG, NRP1, HGF, EREG, IL6, CCL2, NEFH, KLK5, CCL26, IL2, MET, APOE, LCN2, SERPINB3, CLEC3B, CXCL11, OLR1, PDGFB, ICAM1, KLK7, ADM, APOB, CEACAM5, EGF, CCL5, CFHR1, TNXB, TNFSF12, LEP, MSLN, IL13, CXCL8, CSF2, MMP1, GC, TEK, S100A12, CCL23, MB, ENO2, EGFR, APOC1, EPCAM, CSTA, IL6R, IL12B, IL2RA, SERPINA12, TGFB3, MST1, DKK1, LCN1, TNF, KLK3, FAS, FABP4, CCL3, CXCL10, SERPINA7, PSAT1, PPY, ANGPT2, SLPI, THBD, GDF2, TNFRSF1A, TNFSF13B, CNTF, GLO1, CHGA, LGALS3, INS, IGFBP2, MSMB, IGFBP7, SPARC, THBS1, MICA, MMP3, TTR, PRL, IGFBP1, PLAT, SERPINC1, IL5, ANG, IL23A, VEGFA, PRDX4, CLU, IGFBP5, PON1, PARK7, CTSD, NPPB, FLT4, CCL8, SHBG, CSTB, IL31, TIMP1, FABP1, BGLAP, ITLN1, IL1RN, CPB2, SERPINA1, HSPA1A, FGF23, LPA, GIP, CCL7, APOC3, CD27, CRP, KITLG, CXCL1, HPX, PROS1, TNFSF13, CEACAM6, FN1, ADIPOQ, IGFBP4, CCL22, VWF, CCL11, PGF, TNFRSF10C, CCL20, CCL13, HAVCR1, DPP4, MMP7, CCL19, IL1B, BTC, ORM1, TFRC, NRCAM, SELP, CCL21, MMP9, HPN, C3, GSN, CALB1, MUC1, AGER, KIT, GH1, CXCL5, IL22, A2M, CSF1, CHI3L1, APCS, SOD1, CEACAM1, TGFB1, IL4, FBLN1, CST3
Column: 13073_2022_1032_MOESM1_ESM.xlsx-Table_S1-Gene_ID
Caption: were quantified by Luminex multi-analyte immunoassays (Discovery Map v3.3 from Myriad RBM, Additional file **1**)  Additional file 1: Table S1. List of the 297 plasma proteins assayed

Genes (13): CEACAM6, HPN, TTR, CCL17, HPX, APOB, THBS1, TNFSF13, NRP1, VWF, RETN, PRL, CEACAM1
Column: 13073_2022_1032_MOESM3_ESM.xlsx-Table_S2-Gene
Caption: Association p-values were corrected independently for each protein and are reported in Additional file **3**  Additional file 3: Table S2. Proteins with analysis-specific significant genetic association

Genes (87): TNFRSF10C, PON1, KDR, IL1R2, CEACAM6, IL33R, FAS, SHBG, TEK, DKK1, CSTB, HP, CCL8, CST3, CTSD, MMP7, KLK5, IL6R, AHSG, CD40, MMP1, CEACAM1, SAA1, MSMB, FLT4, CFH, FCN3, IGFBP3, CFHR1, KLK7, ANGPTL4, CCL24, IGFBP2, APOE, MSLN, TNXB, IL2RA, UMOD, SERPINF1, SPINK1, LPA, COL18A1, ANG, MST1, GC, MIF, SELE, LRG1, CPB2, CCL13, TFRC, CCL25, ACE, CCL18, IL18, MMP10, PECAM1, DBH, CCL4, SERPINA12, MUC1, TIMP3, CXCL5, APOH, ERBB3, EGF, CTSB, FN1, CCL17, ORM1, CD5L, IL1R1, CCL5, CHI3L1, CCL16, NPPB, CDH1, GRN, APOC1, CCL23, GDF15, CLEC3B, LGALS3, ITLN1, VEGFA, MMP3, SFTPD
Column: 13073_2022_1032_MOESM7_ESM.xlsx-Table_S6-Gene_symbol
Caption: We quantified the concentrations of 29**7**  Additional file 7: Table S6. Annotations of cis and trans pQTLs

Genes (81): ACE, IGFBP3, PECAM1, DBH, CCL17, LRG1, APOC1, FLT4, CLEC3B, CCL24, CCL25, IGFBP2, MSLN, UMOD, HP, SAA1, IL6R, CEACAM1, CTSB, TNFRSF10C, PON1, CHI3L1, FCN3, CCL8, KLK7, TIMP3, SHBG, LGALS3, MMP1, COL18A1, MMP10, CXCL5, CDH1, ITLN1, ORM1, GDF15, SPINK1, FAS, MUC1, DKK1, EGF, ERBB3, TEK, LPA, MST1, MIF, KLK5, SELE, IL1R1, IL1R2, CEACAM6, AHSG, SERPINA12, IL2RA, NPPB, SERPINF1, MMP7, CCL13, KDR, GC, CD5L, VEGFA, TFRC, CST3, IL33R, GRN, ANGPTL4, CD40, FN1, TNXB, ANG, CPB2, APOH, CFH, APOE, CFHR1, MMP3, CTSD, CSTB, SFTPD, IL18
Column: 13073_2022_1032_MOESM7_ESM.xlsx-Table_S6-Gene_ID
Caption: We quantified the concentrations of 29**7**  Additional file 7: Table S6. Annotations of cis and trans pQTLs

Genes (6): KNG1, CFHR4, PLAUR, CPOX, ABO, CELSR2
Column: 13073_2022_1032_MOESM7_ESM.xlsx-Table_S6-Candidate_gene_symbols
Caption: We quantified the concentrations of 29**7**  Additional file 7: Table S6. Annotations of cis and trans pQTLs

Genes (221): APOC3, IGFBP4, SERPINE1, KIT, HSPA1A, FGF23, CCL16, APOH, ERBB3, IL18BP, LTF, DBH, CCL11, TNFRSF1B, MST1, LCN2, MB, FAS, PLAT, CEACAM1, HPN, LEPR, BGLAP, TNFRSF10C, LGALS3, DKK1, PLAU, B2M, CXCL1, SERPINA12, THBS1, LEP, PDGFB, CSTA, KITLG, NAMPT, FGF21, CD5L, CCL19, LRG1, AXL, GIP, SERPINC1, TIMP2, IGFBP6, CEACAM5, APOE, RETN, IL2RA, MMP9, TNFRSF1A, SOST, MET, SOD1, APCS, F7, DPP4, MMP3, DCN, PPY, CDH1, PTX3, AMBP, APP, CD163, PRL, GPI, PRDX4, TEK, CD40, S100A6, CHI3L1, CXCL5, MMP1, CD40LG, THBD, SAA1, FABP4, MUC1, ENO2, IL33R, TGFB1, LCN1, CTSD, KLK7, UMOD, CFHR1, ERBB2, SHBG, APOA1, IL16, CTSB, CCL24, ADIPOQ, SPP1, WFDC2, AHSG, IL6ST, IGFBP7, TNFSF12, CP, IGFBP1, CFH, CCL25, CCL21, PARK7, CPB2, NPPB, SORT1, GSN, IL1R2, EGFR, TFF3, PECAM1, RBP4, ORM1, CCL5, AGER, HPX, IL12B, CST3, GDF15, PPBP, PGC, MSMB, MMP10, APOB, BDNF, VEGFA, GRN, IGFBP3, TNFRSF11B, CXCL12, ANG, SPINK1, C3, CCL23, TIMP1, CCL17, APOC1, PROS1, ITLN1, ENG, CCL18, CHGA, IL1RN, CCL22, CEACAM6, VWF, CSTB, TNXB, TNFSF13, TIMP3, VCAM1, CLU, ANGPT2, CCL8, CXCL8, POSTN, IL18, FCN3, MIF, LPA, ANGPT1, ANGPTL4, TNFSF13B, S100A12, ADM, MPO, CXCL9, CCL4, CRP, PON1, INS, ACE, IL15, CCL13, SELE, IL23A, IGFBP2, FBLN1, MMP2, AKR1B1, FLT4, SLPI, SERPINA1, APOA2, SELP, KLK5, EGF, IL1R1, GLO1, ICAM1, GC, CD27, SERPINF1, MSLN, PSAT1, TFRC, SFTPD, SERPINA7, CLEC3B, FN1, MMP7, SPARC, IL6R, PRSS8, NRP1, IL1B, CCL2, APOD, CXCL10, TNC, TTR, HP, COL18A1, PLAUR, KDR, HGF, CXCL11, A2M
Column: 13073_2022_1032_MOESM5_ESM.xlsx-Table_S4-Gene_symbol
Caption: association tests for each of the 229 proteins were performed against a total of **5**  Additional file 5: Table S4. Description of the association between plasma protein levels, age, sex and blood-cell fractions

Genes (215): CLEC3B, CSTB, F7, SOD1, IGFBP4, GDF15, IGFBP1, PECAM1, CXCL12, FGF21, TNFSF12, APOC3, PON1, PPY, GRN, IL1B, SELE, CSTA, TFF3, CCL2, FBLN1, KLK7, TIMP2, CD5L, MST1, CD40, ACE, SPARC, SERPINE1, APCS, NRP1, CD27, ANGPTL4, CCL13, LEPR, SELP, IL33R, RETN, ENO2, ERBB2, C3, ANGPT1, SERPINA1, CCL11, LCN2, GIP, TGFB1, FGF23, PRDX4, SERPINA7, THBS1, PLAT, CFHR1, PSAT1, GLO1, SORT1, BDNF, THBD, GSN, IGFBP3, CCL25, IL6ST, S100A12, IL23A, HSPA1A, FLT4, CXCL1, CHI3L1, TTR, MMP3, ICAM1, MSLN, LTF, BGLAP, MMP10, PARK7, PPBP, DKK1, MPO, HGF, LPA, GPI, CRP, VCAM1, CTSB, NAMPT, FN1, ORM1, IGFBP2, FAS, HP, CD40LG, SERPINF1, UMOD, CDH1, CCL8, MET, ANGPT2, IGFBP6, IL18, LEP, CEACAM5, AHSG, IL12B, TIMP3, CEACAM1, MMP7, CCL19, APOE, TNFRSF10C, PRL, TNFRSF1B, TNFSF13B, MUC1, PRSS8, ITLN1, GC, VWF, PGC, PLAUR, CFH, TNFRSF11B, AKR1B1, TNXB, APOC1, IL16, INS, RBP4, IL1R1, CTSD, IL1RN, MMP9, ENG, APOA2, DBH, LCN1, APOB, PDGFB, PROS1, TNC, IL6R, IL2RA, AXL, IL18BP, LRG1, APOH, MMP1, MIF, SPINK1, DPP4, SLPI, ANG, EGFR, WFDC2, LGALS3, CHGA, SAA1, MB, A2M, ADM, IGFBP7, FCN3, APOA1, AMBP, HPX, CCL17, KITLG, CPB2, CXCL9, SERPINA12, HPN, CCL21, CP, CCL24, POSTN, APOD, CEACAM6, S100A6, AGER, ADIPOQ, CLU, SERPINC1, CXCL10, TNFRSF1A, PLAU, MMP2, IL15, KDR, IL1R2, ERBB3, CXCL8, DCN, CD163, TEK, CST3, TFRC, SOST, APP, SFTPD, CXCL5, CXCL11, KLK5, KIT, SHBG, TNFSF13, FABP4, PTX3, EGF, TIMP1, SPP1, B2M, COL18A1, NPPB, CCL22, VEGFA
Column: 13073_2022_1032_MOESM5_ESM.xlsx-Table_S4-Ensembl_Gene_ID

Genes (47): LEPR, ORM1, FABP4, TFF3, FCN3, APOC1, APOE, ICAM1, INS, ERBB2, SPP1, CPB2, CTSD, CFH, APCS, IGFBP1, FGF21, SERPINE1, BGLAP, PSAT1, IGFBP2, IGFBP4, ENG, SLPI, ADM, C3, APOC3, DPP4, ADIPOQ, APOA1, CRP, SERPINF1, APOD, IGFBP6, RBP4, MB, MSLN, LEP, PLAT, CHGA, CST3, WFDC2, PRSS8, CP, APOB, SHBG, SERPINA12
Column: 13073_2022_1032_MOESM6_ESM.xlsx-Table_S5-Gene_symbol; 13073_2022_1032_MOESM6_ESM.xlsx-Table_S5-Ensembl_Gene_ID
Caption: work is presented in Fig. 1 and Additional file 5: Table S4, Additional file **6**  Additional file 6: Table S5. Description of the significant protein-environmental variable pairs and variable contribution the variability of the protein expression levels

Paper: PMC8905727
